Paper: PMC4446157
Source: Rummagene, which extracts columns of genes from supplementary tables. Genes are given as human symbols even where the study used another organism, and not in the table's order.

Column: 12915_2015_141_MOESM2_ESM.xls-Predicted_skipping_events-ENSG54
Genes (177): ATF6 BMPR1A ITGB1BP1 DENND1A COP1 IGFLR1 NUP98 MDM4 ATXN2 LUC7L LETMD1 OPA1 DMTF1 ARNT CD46 MELK KIAA0586 TOR1AIP2 PLOD2 IQSEC1 ARHGEF11 PBX2 MEIS1 C5orf22 CASK KIAA1191 DERL2 RALGAPA1 SMG7 MAGI1 PDK1 SRRM1 SLC35B3 NRM KDM6A PIGN YME1L1 ANKHD1 HNRNPH1 ZCCHC9 WNK1 SS18 POT1 ABI2 ECT2 STK3 MEAF6 NCOR1 PARD3 HDAC3 TIMM9 HACL1 MAPK8 FIP1L1 RTF1 MORF4L2 HLCS NSMF OGA PLEKHA3 TBC1D23 PIP5K1A ZNF207 DNAJC16 TBC1D13 GAB1 EXOSC8 GULP1 ABI1 RBPJ BCL2L11 BRD10 CCP110 MBNL1 MBIP XPNPEP1 ZZEF1 CHTOP UHRF2 SUMF2 BPTF VEZT MTHFSD MAPKAP1 BRD8 PCNX1 FXR1 CTNND1 BCLAF1 WAC NF1 ATP13A3 PIGT PUM2 GIGYF2 R3HDM1 DAP3 PACRGL R3HDM2 QTMAN SEC63 TAF11 ASPH AP3S1 LRRFIP2 CCSER2 DUS4L PPP2R5C SEC24B GSK3B TIA1 REPS1 LTAP1 RFC2 GOLGA4 SLC4A7 CCDC14 ANK3 BPNT1 LAS1L MRPL30 STXBP5 PPFIBP1 WDR26 KRIT1 SEC31A PIGS SNX17 SUPT20H EFCAB14 KIF23 GOLM2 EMSY THRAP3 NGLY1 SPAG9 ATP5F1C ATF2 PKP4 PARP6 ST7 RYK UMPS PRC1 CEP78 NONO NIPA2 RNF38 BTBD3 EMC4 PDCD10 TMEM263 MLLT10 PGM3 RAPH1 PCBP2 ERC1 SLC25A36 PAPOLA SLC66A2 SF3B3 FN1 JMJD1C CEP41 PSMA1 UBR2 NIN PAM DDHD1 SPIRE1 PPP4R1 PRUNE1 PUM1 TMEM50B MPHOSPH9 CTNNB1 DCLRE1C

Column: 12915_2015_141_MOESM2_ESM.xls-Predicted_inclusion_events-ENSG54
Genes (128): BID VPS39 SLC3A2 HPS1 DGUOK EIF3I ZNF195 SLC29A1 RBM23 NUBP2 HNRNPL PPP6R2 ATP13A2 KAT5 NEDD4L APLP2 POMT1 UBTF LRIG2 RNF14 HAUS7 GGA3 PWWP3A BCL2L12 TBCD SLA2 EIF4E2 RAC1 NPIPA5 RCC1 USF2 ESYT2 CLASP1 AGAP1 DHX34 ANAPC11 STAT6 ANXA11 DEDD2 DDB2 CELF1 HMOX2 MED14 LMBR1L MBTPS1 BLOC1S1 PPARG TNRC6C PHPT1 DDX11 PPIA UBA52 PRKAG1 MAP3K7 ATG13 MAGED1 METTL26 GPR18 PDGFA WDR73 SF1 ZDHHC16 TFDP1 RELCH NUB1 UCHL5 MANBAL CAMK2G ATP5MK EHMT1 ATG9A TSC2 ARFGAP2 WARS1 HMGN4 NUMB AP1S2 MTMR3 CALCOCO1 CHD3 ARFIP1 FLOT2 SEPTIN2 TMEM11 MRM2 RAPGEF1 HNRNPDL SHMT1 GLE1 KIF13A USP4 SUGP2 EDEM2 AKAP8L RAB5IF SEPTIN8 NBEAL2 AKAP13 RAD51 LTBP1 CCNDBP1 IVD PGS1 ABCB6 CSNK2A1 NUDC TTC3 WDR45 KANSL1 SLC50A1 NPRL3 VIPAS39 DMAC2 MACF1 MAST2 CENPO EIF2D NF2 MIF4GD PRORP PTK2 UBAC2 SEPHS1 ASAP1 TAFAZZIN PALM DELE1 BUD23
